Paper: PMC13049730 (part 2 of 2)
Source: Rummagene, which extracts columns of genes from supplementary tables. Genes are given as human symbols even where the study used another organism, and not in the table's order.

Column: 12888_2026_7895_MOESM2_ESM.xlsx-Table_S21-Unnamed_1
Genes (506): GLT8D1, LONRF2, ZC3H7B, HYI, MLF1, COX5B, NUCB2, C1GALT1, GPR27, PPIE, LSM4, BTAF1, OR4C13, CELF1, TRAF3, GPC6, STIL, ANKRD45, CDC20, ANKRD36, NAGA, PCDH17, CD40, PRRG4, SUFU, PDXK, GNL3, PFKFB4, LRRC7, ZSWIM6, CSF3, CREB3L1, CAMP, SEC24C, ARL6IP4, PAX8, ALAS1, ETV5, ORC4, MADD, CBX8, HIP1, THRA, GPX1, ACVR2A, PFAS, TRIM8, UBA7, RNF123, SYNPO2L, CCDC62, MON1A, METTL15, ZNF502, PROK2, SAMD8, TYR, MSANTD1, ATP23, BSN, AURKB, NDUFA6, ATF7, RAB27B, FEN1, IP6K2, OR4S1, TMEM108, FREM1, ASCC3, USP3, FAM178B, TMA7, NPFF, RRP1B, TUBD1, GRIA1, BTBD18, BBS2, SPAG16, ARFGAP2, OPCML, PHF7, RBFOX1, SHOX2, RAPSN, BAZ2B, BPTF, GNAT1, ZBTB20, USP4, RC3H1, TRIB2, EIF3M, POM121C, ARL15, PDZK1IP1, LAMC2, ATG13, QRICH1, TCF20, MMAB, BAP1, PBRM1, LRP4, PPP1CB, RMDN3, CCDC9, SLC4A10, RAD54L2, VMP1, FAM114A2, COPZ1, PGPEP1, WBP2NL, CD47, TEX264, FES, KMT5A, TMED10, ADARB1, CPNE8, NMNAT2, MPPED2, IPO11, UBE3B, CENPL, DLG2, CSTPP1, CHADL, RNFT1, SORCS3, NEGR1, FGFBP3, NDUFAF2, SGCZ, NR1H3, FAM180B, RFT1, CTNND1, NUP160, MST1, BORCS6, IFT57, SFMBT1, TOGARAM2, HS6ST3, MTCH2, CHCHD1, ZDHHC5, SMG6, CHRM4, DUSP29, SAPCD2, MACF1, EIF4E3, PPP3CC, RHOA, ZNF589, KPNA2, AGAP5, CHST14, CCDC51, HNRNPA1, CPEB3, ELOVL1, NICN1, AGBL2, MAML3, AMIGO3, PPP6R3, NMU, UAP1L1, MVK, OR4C3, ALG10B, SLC9C2, ATP5MC2, MYO1H, SBNO1, MST1R, P4HTM, MT1F, TMEM258, GTF2IRD1, TMX2, INAFM1, MDK, GNAO1, SMDT1, SHISA5, TEF, CTC1, DIMT1, NLGN1, SIM1, FADS2, MYRF, DPP7, RBM5, OR2AP1, OR4B1, FBXW12, TOB2, SRPK2, KLHL20, FNBP4, FOXP1, HIC2, RPUSD2, MED19, KIF18A, PACSIN3, DDB2, AMN, OR4C5, RIOK3, CFAP44, NCOA5, CAMKV, KNL1, YLPM1, ITIH1, MYBPC3, CALB2, PER1, NCR3LG1, ZAP70, NDUFS3, F2, HERC1, FLRT1, CBX5, RSRC1, ABCB9, HAX1, QSER1, PAX5, MEF2C, IVD, MAP3K12, PCLO, GPR52, ATP6V1G3, FAHD2B, HEYL, PROX2, TRIM73, RABGAP1L, ACP2, ZFHX3, CLP1, RAD51, IMPDH2, ITGAL, NFE2, SLC45A1, RASGRP1, STIP1, RERE, SERPINC1, ARHGAP1, TRMT61B, ARHGAP15, CDC25A, DENND1B, SELENOH, EML1, KCTD10, SLC39A13, SRP54, SEPTIN3, SZT2, SLC25A20, UBAP2L, HSF2BP, OPA3, SEMA3F, TCF4, GPR84, HIC1, MT1X, KLHDC8B, PTPRC, MPHOSPH9, EP300, C17orf58, PRKAR2A, NRXN1, MED8, FCF1, ZBTB37, RAPGEF4, CENPM, MAN1B1, PSMC3, SMLR1, NUDT21, CACNA2D3, RPS6KB1, NEK4, ITIH3, DGKG, RMC1, ZNF408, FOLH1, MFAP3, CSMD1, DIAPH3, AMFR, DARS2, DALRD3, NFIB, C1QTNF4, SEPHS2, ZSWIM8, FARP1, RILPL2, DNAJC3, TCF12, ERCC8, SLAIN2, LSAMP, OR4X1, KIF15, STK24, CAMK2G, BOC, MACROD1, WDR43, PHF5A, SYVN1, RANGAP1, DENND1A, CKS1B, GMPPB, SPCS1, GSDMA, TMEM106B, GCHFR, UGGT2, ZNF827, PRKD1, NCKIPSD, USP19, CACYBP, CELSR3, CRB1, ZC3H12C, STIMATE-MUSTN1, ALG10, CNOT4, TIE1, PLXNB1, OLFM1, GALNT2, VAMP2, RBM6, VWC2L, PPM1M, ATRIP, TMEM107, CDHR4, HPCAL4, SPPL3, TEC, DCTPP1, INKA1, CCDC32, MEIS1, PITPNM2, CYP2D6, NISCH, CDH22, IHO1, TWF2, CHST10, SYT10, TARBP2, TRPS1, AREL1, SEMA3G, MT1G, SOX6, MUSTN1, C5AR1, NPC1, C3orf62, MYO6, CKAP5, CDK2AP1, WDR82, OGFOD2, ACTR1B, CRTAC1, LAMB2, VWDE, FURIN, KIF2A, EPB41L2, NEK7, TAL1, BRD3, LTBP2, AMT, VDAC2, CCDC73, FADS1, DNAJC17, HTT, GRM5, POFUT4, PHETA2, HYAL3, MBD5, PSMD3, ALDH1A2, INPP4B, SENP6, FAM177A1, LRRC70, HYAL1, LRFN2, WDR6, DNAH1, BAHD1, CACNG2, TRIM64C, MTRFR, GPR4, DOCK3, OR10P1, MED24, FBXL17, DAG1, ARL3, NUP205, CISH, SLC39A14, STAB1, FBXL22, CCDC71, SORBS3, PTPRJ, KBTBD4, MAPKAPK3, SIDT1, ZNF280D, AMBRA1, FILIP1, TCTA, LRP5, SPDYA, DZIP1, C15orf62, DGKZ, UQCC5, L3MBTL2, AKAP6, ZNF771, C1orf210, NDUFAF3, SPICE1, STIMATE, SLC12A5, ZMIZ1, TTC29, CREB1, PLCL2, SFXN2, DAGLA, ARIH2, CACNB2, MPL, MT1H, PRMT6, CIMIP7, DLST, NT5C1A, CAMK1D, NDST2, IRF2BPL, COMTD1, METTL21A, DCC, GLYCTK, COL7A1, IP6K1, RPS6KL1, ZNF501, TRAIP, PCDH9, TRIM49B, HIVEP2, NTRK3, TLR9, RGS12, ITIH4, EML2, ASXL3, OGFOD1, NT5DC2, MAP3K5, YPEL4, OR4A47, SPI1

Column: 12888_2026_7895_MOESM2_ESM.xlsx-Table_S21-Unnamed_8
Genes (506): DGKG, TRMT61B, FILIP1, TCF20, PACSIN3, TRIM73, CDC20, CELSR3, UBAP2L, P4HTM, SPICE1, MED24, GPC6, DENND1B, MST1R, CDHR4, TMEM258, NDUFA6, FOXP1, TCTA, RAPGEF4, CACNB2, SELENOH, CTC1, ADARB1, SEC24C, RFT1, MACF1, PSMC3, ITIH3, NT5C1A, RBM6, RMC1, FBXW12, SRPK2, MAP3K12, RILPL2, NPC1, KCTD10, HIVEP2, CHRM4, CAMK2G, NLGN1, CBX5, USP19, DPP7, LRP5, HAX1, YLPM1, UGGT2, CREB1, PAX5, RPS6KL1, TCF4, SGCZ, MYBPC3, WDR82, MAN1B1, NDUFS3, IHO1, CCDC32, DNAJC3, SEMA3G, RIOK3, EPB41L2, NFIB, SMLR1, LRRC70, OGFOD2, OGFOD1, SPAG16, ZNF408, ATG13, GNL3, SEPHS2, ATP6V1G3, TEX264, GSDMA, MEIS1, MSANTD1, CPEB3, RAD54L2, UQCC5, AKAP6, SLC45A1, TWF2, MT1G, BORCS6, NT5DC2, PTPRJ, SERPINC1, IVD, ARL15, PITPNM2, FLRT1, GMPPB, EML2, CSMD1, ATP5MC2, SYNPO2L, VAMP2, RANGAP1, ORC4, AMN, CAMP, RMDN3, TRIM49B, FAM114A2, ATP23, NISCH, STAB1, MYRF, PPP6R3, PLXNB1, NEGR1, BAP1, NR1H3, IP6K2, MYO6, ANKRD45, HTT, HEYL, OPCML, PRRG4, RPUSD2, OR4C13, CDH22, STIMATE, USP4, ETV5, AMIGO3, NCR3LG1, SYVN1, DENND1A, DAG1, KBTBD4, MBD5, CFAP44, NTRK3, LONRF2, SMDT1, NDUFAF2, PER1, ZC3H12C, MACROD1, NCKIPSD, DCTPP1, SHOX2, SFXN2, CCDC62, DDB2, TRIM64C, C15orf62, IMPDH2, KLHDC8B, CELF1, INKA1, AURKB, MLF1, CREB3L1, MT1H, CACYBP, FGFBP3, FCF1, CSTPP1, TRIM8, CDC25A, OPA3, TMEM108, SYT10, OR2AP1, C5AR1, PSMD3, GRIA1, MAML3, ASXL3, KLHL20, KIF2A, HIP1, PPP1CB, RSRC1, SLC12A5, NMU, CHCHD1, IRF2BPL, TMX2, CKAP5, HNRNPA1, NUP205, MAP3K5, CCDC73, SOX6, NCOA5, PPP3CC, PBRM1, RAB27B, LSM4, SHISA5, LRRC7, CENPL, YPEL4, FURIN, CHADL, POM121C, OR4S1, COL7A1, SIDT1, ALG10B, USP3, HYI, INAFM1, NUCB2, RNFT1, SZT2, TRPS1, FES, STIMATE-MUSTN1, UAP1L1, DIAPH3, SLC4A10, MAPKAPK3, KPNA2, UBA7, ARL6IP4, GPX1, MFAP3, CCDC71, NAGA, FAM180B, ACP2, GNAT1, ZNF589, RAPSN, SAMD8, HPCAL4, C1orf210, SEPTIN3, METTL15, ARL3, FBXL17, PAX8, SPCS1, ZSWIM8, CACNG2, TARBP2, EIF3M, PROK2, L3MBTL2, KNL1, ZFHX3, OR4C5, POFUT4, DZIP1, PTPRC, WDR43, SLC39A13, LRFN2, PCDH9, NUDT21, PDXK, FREM1, C3orf62, CBX8, CRTAC1, RERE, ABCB9, SBNO1, MON1A, VWDE, COPZ1, BSN, TMA7, TIE1, CISH, CD40, EIF4E3, TEC, NRXN1, SORBS3, C1GALT1, CENPM, BPTF, GLT8D1, BTBD18, SLC25A20, NEK7, AMBRA1, ALG10, DUSP29, AGBL2, ELOVL1, ITGAL, ASCC3, IFT57, LSAMP, RNF123, BRD3, OR4C3, AGAP5, PDZK1IP1, TRAF3, FNBP4, GPR84, MADD, ERCC8, MDK, SLAIN2, TAL1, TLR9, SPPL3, TYR, MED19, WDR6, GPR4, TOB2, RABGAP1L, DAGLA, DOCK3, TTC29, AMT, MED8, UBE3B, DCC, RRP1B, RC3H1, MPPED2, STK24, OR10P1, ZBTB37, DALRD3, PPIE, PLCL2, DGKZ, ZSWIM6, DNAJC17, GRM5, SEMA3F, EML1, GTF2IRD1, FARP1, KMT5A, STIL, MST1, LTBP2, CIMIP7, CCDC51, GALNT2, QRICH1, COX5B, ZNF280D, PGPEP1, RASGRP1, CRB1, NMNAT2, GCHFR, PRKD1, FAM178B, DLST, MMAB, BAHD1, FAHD2B, IP6K1, MVK, OR4X1, CHST10, AREL1, PCLO, VMP1, TUBD1, AMFR, ZAP70, LAMB2, CPNE8, ALAS1, VWC2L, SMG6, FBXL22, SFMBT1, NUP160, MTRFR, SPI1, NDST2, ZNF501, C1QTNF4, ATRIP, HYAL1, SUFU, KIF15, THRA, CHST14, FADS1, HERC1, CDK2AP1, CSF3, ARHGAP15, ARIH2, PPM1M, QSER1, ATF7, MPHOSPH9, FNDC3A, C17orf58, ACVR2A, CD47, NICN1, ACTR1B, TOGARAM2, TRAIP, SAPCD2, ZNF502, EP300, NEK4, BAZ2B, CLP1, SPDYA, PFAS, PRMT6, CALB2, TMEM107, MT1X, ZNF771, GNAO1, SENP6, GPR52, GPR27, PRKAR2A, OR4B1, PCDH17, WBP2NL, HIC1, F2, PFKFB4, TEF, MPL, LAMC2, PROX2, SLC9C2, CAMKV, PHF7, METTL21A, TMEM106B, FAM177A1, OLFM1, ARFGAP2, RPS6KB1, SLC39A14, STIP1, CTNND1, HYAL3, MUSTN1, BBS2, DIMT1, CAMK1D, HSF2BP, BOC, ANKRD36, LRP4, NFE2, ZNF827, TCF12, DNAH1, CNOT4, GLYCTK, CCDC9, PHF5A, TMED10, ALDH1A2, IPO11, ZDHHC5, CACNA2D3, RAD51, VDAC2, FOLH1, RGS12, HS6ST3, CYP2D6, KIF18A, MYO1H, ITIH1, RHOA, COMTD1, HIC2, FEN1, TRIB2, SORCS3, SIM1, MEF2C, OR4A47, ITIH4, DLG2, MTCH2, ZC3H7B, SRP54, ARHGAP1, RBM5, NPFF, NDUFAF3, PHETA2, RBFOX1, INPP4B, ZMIZ1, FADS2, ZBTB20, BTAF1, DARS2, MT1F

Column: 12888_2026_7895_MOESM2_ESM.xlsx-Table_S23-Unnamed_1
Genes (560): PARP1, CENPA, OLFM1, CPNE8, POM121C, NUP210L, EXD2, RBM26, OR4C3, QRICH1, NDUFS3, CHST10, ZDHHC6, SLC12A5, CD302, DAGLA, CCDC71, MST1R, GLYCTK, BAZ2B, WDR6, ST7L, PLCB3, OR5I1, TRAIP, COPZ1, CFAP141, RPUSD2, SLC4A1AP, MEIS1, MTCH2, OR4B1, MIA2, GPR52, SYT10, RC3H1, ARIH2, PTPRJ, CELSR3, AMN, OR5F1, NRXN1, WDR82, VDAC2, CCDC62, FADS1, RRN3, NSFL1C, DRC4, EIF3M, OR10P1, CAPZA1, PTCH1, METTL21A, ADD1, MTRFR, FARP1, DENND4B, LRP4, SLC43A3, ETV5, CDKN2C, AUNIP, PRR30, YRDC, C1QTNF4, FHL3, FREM1, HCK, GLS2, FERMT3, OR5L1, KNL1, OR2AP1, CKAP5, POFUT2, CLEC18A, SERPING1, MEF2C, FGFBP3, STIMATE, DRD2, PHF7, ANO10, KLHDC8B, OR5D13, GMPPB, SMLR1, PSMC3, RHOC, RBMS2, OR4C11, SPRYD4, ANKK1, UCN, NEK7, IP6K2, ABHD1, RHOA, ANKIB1, NRBP1, BABAM2, KMT5A, IL21, ACSL5, MAP3K1, STAB1, CAMK1D, JTB, EMILIN1, VMP1, KCNK3, OR5L2, DGKZ, RAPGEF4, CYP51A1, DGKG, RPS27, SHISA5, L3MBTL2, TRIM51, STIMATE-MUSTN1, FRMD5, ZNF280D, RILPL2, ALAS1, CELF1, PAX5, COL7A1, STMN1, RMC1, OR10AG1, WDR76, NCOA5, CTNND1, TMEM106B, WWP2, RFXANK, OR4S1, TUBD1, KBTBD4, BLTP1, RAB13, OR4S2, STIP1, PLAGL2, SMG6, RFT1, DDX60L, ELAVL2, MAPRE3, OR4C15, PFKFB4, OR8H2, KIF3B, HIVEP2, CSMD1, NCAN, EPB41L2, GCKR, RRP1B, GPR84, OR4A47, USP19, IVD, OGFOD2, INPP5B, KLHL20, ZMIZ1, ADGRB2, MYRF, CNNM2, CALN1, CYP17A1, BORCS7, TRPS1, ZNF462, COP1, CATSPER2, IST1, SETD9, SLC75A1, TRIM64C, KRTCAP3, DBNDD1, ZNF512, SNX17, TTC29, PPM1M, HTT, MAN1A2, HERC1, LY75-CD302, KCNK4, NUDT21, TRMT61A, MUSTN1, TM9SF4, GNAT1, ARL15, MAML3, COA8, BAHD1, NKX1-1, SEMA6D, ALDH16A1, GPN1, HIC1, TCF12, OR5D18, KHK, ATXN1L, SEMA3G, ITIH3, C1GALT1, PBRM1, STRC, PGPEP1, TMX2, GTF3C2, FBXL22, HSF2BP, SPOCD1, OR5AS1, SBNO1, ITIH4, ARL3, NOL4L, UVSSA, PRRG4, PTP4A1, TCF4, AMFR, PSMA3, ZNF408, NT5C2, CHADL, SNAI1, RNF123, MEF2B, MAEA, SRPK2, WNT2B, SAMD8, SOX6, CCDC121, INTS3, TEC, SLC25A20, FOLH1, CREB3L4, NFIB, GPR155, DARS2, UBAP2L, PLXNB1, PTPMT1, GPC6, MSANTD1, NTAN1, BORCS8, IMPDH2, AKAP9, LTAP1, ARFGAP2, POR, LONRF2, LSAMP, BAG5, PCDH17, ATP13A1, SUPT7L, AMBRA1, ABCB9, LRRC55, NOP14, AMT, RGS12, GNL3, LRMDA, UQCC5, LY75, FAM117B, TOMM20L, QSER1, BSN, RMDN3, MIP, CDK2AP1, SEMA3F, PAQR7, TEF, NDFIP2, DDX27, ARMH4, SELENON, PRKAR2A, LSM4, ANKRD45, EPHA10, CATSPERZ, GLYAT, XRCC3, EIF2B4, VTI1A, TTC12, GTF2IRD1, OR8I2, SIRPB2, FOXP1, SLC39A13, P4HTM, PREB, PRDX5, TLR9, PIH1D1, NCKIPSD, CCDC73, DDX60, ATRIP, TRIM54, MST1, GNAO1, SLC39A1, RABGAP1L, DLG2, MANEAL, RNFT1, TRIM8, HAX1, GALNT2, NR2C2AP, SLC16A7, TCF23, KRIT1, RBKS, CHRM4, MSR1, SDK1, FAF1, CIMIP7, COMTD1, ZNF101, MDK, AGBL2, SLC35F6, OR4A5, OR4P4, CKB, FEN1, SLAIN2, COL16A1, NALF1, PCDH9, CDH22, CSTPP1, C1orf122, KLF7, CENPL, EYA2, IFT172, GRK4, ZNFX1, PDE4B, SAMD5, OR5AK2, RBM5, ZFP64, DNAJC17, SFMBT1, ATP5MJ, TRPT1, DENND1A, NLGN1, CDHR4, SFXN2, BAP1, OR5D14, CCDC32, NPC1, RANGAP1, PTGER3, NUDT22, SLC9C2, MPHOSPH9, VWC2L, RBMS3, LRRD1, ADAD1, KLC1, ZSWIM6, TMEM214, ARHGAP1, IL2, STK24, TRIM48, ZRANB2, RPS6KB1, MACROD1, TRMT112, AS3MT, PDXK, FBXO33, MTERF1, NT5DC2, EML1, LAMB2, TMEM258, C3orf62, MAN1C1, OPCML, KIF1A, AKAP6, SERPINC1, C15orf62, OST4, AFF3, MDH2, GCHFR, CHST14, CAMKV, TWF2, POFUT1, PHF3, TRIM73, GLT8D1, NEGR1, SCRN3, AP1G1, BTAF1, SPATA31H1, TDRD9, SRRM3, GATAD2B, ICA1L, DUSP29, APEH, TPM3, IHO1, CA10, PITPNM2, ESRRA, ITIH1, SALL1, OR4C13, AMIGO3, OR4C16, CGREF1, TRAF3, LHFPL3, SORCS3, NICN1, RIOK3, PDXDC1, MAPKAPK3, CREB1, GALNT16, SLC27A3, FBXL17, MTFR1L, NDUFAF3, GPX1, RAPSN, USP3, BAD, MTF1, DALRD3, DEF8, TCTA, CD40, CPEB2, XKR4, RBM6, F2, ITGB6, LPXN, ARL6IP4, PLA2R1, USP4, SELENOH, MON1A, FGFR1, STYXL1, SPI1, KIF16B, DOCK3, RBMS1, PPP1R13B, DAG1, OR4C12, DMRTA2, CPEB3, UBA7, VWDE, KMT2E, ZFYVE21, OR4X2, NOMO1, SH3BP2, PPM1J, SPAG16, TECTB, GMIP, DPYSL5, OR4C46, PDIA3, NUP160, HNRNPA1, SNRK, BORCS8-MEF2B, OR4A16, FADS2, MACF1, NFE2, BNC2, ZC3H7B, RBFOX1, ALG10, MRPL33, PROX1, GPR137, ARID4A, ATG13, HIP1, INKA1, ADARB1, MOV10, MIER3, BBS2, OR4A15, ASXL1, OGFOD1, FBXO10, NISCH, IP6K1, SF3A3, RAD51, AGBL5, CRTC1, TMA7, CCDC88B, SUFU, FBXW12, CRTC2, CCDC51, BTBD18, RERE, CBX5, CACYBP, FLRT1, ZBTB37, DNAH1, ALG10B, FAM180B, NEK4, PHF5A, CREB3L1, FNBP4, ZNF821, SPCS1

Column: 12888_2026_7895_MOESM2_ESM.xlsx-Table_S23-Unnamed_8
Genes (561): NOP14, C1QTNF4, CENPL, NCKIPSD, LRRD1, TM9SF4, CSMD1, DUSP29, HCK, CATSPER2, GPR52, HTT, SPAG16, RILPL2, AMBRA1, DENND4B, SLAIN2, OST4, COP1, PIH1D1, NOMO1, TRIM8, SAMD8, SPCS1, FARP1, OR5L2, SRRM3, ALAS1, RBMS1, LSAMP, PAQR7, INTS3, SLC16A7, COL16A1, COA8, OR5D18, EPB41L2, SAMD5, MST1R, ASXL1, STAB1, FADS2, CCDC51, TDRD9, LRP4, IMPDH2, PREB, ZFYVE21, ZSWIM6, ST7L, SPI1, MDH2, TLR9, UBA7, MTRFR, NFE2, LONRF2, KMT5A, SUFU, GRK4, NICN1, EMILIN1, WWP2, NDUFAF3, ZNF821, CELF1, STIMATE, OR5F1, STK24, CYP51A1, UVSSA, NRXN1, PLCB3, ZNF462, PTPMT1, CCDC121, KNL1, FADS1, NKX1-1, SRPK2, NRBP1, RANGAP1, BORCS8-MEF2B, SLC43A3, HSF2BP, GLT8D1, PRDX5, P4HTM, POR, OR5D14, SFMBT1, TRMT61A, CENPA, MUSTN1, ZMIZ1, SNRK, CREB3L4, NCAN, MTFR1L, ARFGAP2, CCDC62, OR5D13, SHISA5, NTAN1, RHOC, MSR1, FBXO10, CD302, FBXL22, SELENOH, SPOCD1, VTI1A, KLHL20, RBMS3, LY75-CD302, ZBTB37, MACROD1, QRICH1, KMT2E, GPC6, CRTC1, NEGR1, ALDH16A1, SBNO1, ARL6IP4, GTF2IRD1, ADARB1, EIF2B4, MON1A, CIMIP7, PHF5A, DNAJC17, NUP210L, DALRD3, ARL15, DAGLA, TMEM106B, IHO1, VMP1, HERC1, CKB, TMEM214, DARS2, NT5C2, PRR30, OR10P1, NOL4L, OR4S2, PSMC3, NFIB, FBXO33, ATP13A1, FAM180B, MEF2B, TMA7, LHFPL3, NCOA5, IFT172, DBNDD1, MAN1C1, ADAD1, COMTD1, IL21, PTGER3, PLXNB1, RPS6KB1, OLFM1, PFKFB4, GMPPB, SEMA3F, PTPRJ, FAM117B, TCF23, WDR6, ANKK1, SORCS3, SLC39A1, MEIS1, TMX2, KIF3B, AP1G1, CHST14, CGREF1, ABHD1, KLC1, AKAP9, XRCC3, CHRM4, ZNF408, MSANTD1, OPCML, POM121C, NUDT22, OR4C12, MIP, SEMA6D, HNRNPA1, SUPT7L, OR4C15, STYXL1, CPNE8, PDXK, PLAGL2, ALG10, EXD2, MTERF1, ZNFX1, CAMK1D, RMDN3, RAPGEF4, SH3BP2, NEK4, CPEB2, BORCS7, DPYSL5, FNDC3A, CDK2AP1, DDX60, TCTA, EIF3M, TTC29, RRP1B, SMG6, PSMA3, C3orf62, SLC35F6, KRIT1, JTB, PPM1M, DENND1A, OR4A15, PDIA3, AGBL5, GPX1, SLC39A13, OR5AS1, RBFOX1, SLC75A1, AKAP6, PTCH1, OR4A16, FOXP1, OR4S1, PBRM1, TMEM258, BTBD18, SFXN2, USP4, STMN1, RNF123, OR4C11, FAF1, OR5I1, ZRANB2, SPATA31H1, DOCK3, C1GALT1, MAML3, METTL21A, RPUSD2, CPEB3, RFT1, IL2, QSER1, ATXN1L, IST1, LY75, CCDC88B, AMT, ZC3H7B, SNAI1, AUNIP, BORCS8, OR4A5, NUP160, ZFP64, RMC1, DDX60L, DMRTA2, HIVEP2, EYA2, APEH, LRMDA, ARHGAP1, SLC27A3, FGFR1, MIA2, RAD51, PGPEP1, TOMM20L, FERMT3, OR4C13, CHST10, L3MBTL2, EPHA10, ANKIB1, AGBL2, CD40, ACSL5, BTAF1, BNC2, SELENON, POFUT2, DRD2, POFUT1, GPR137, SERPINC1, OR8I2, CYP17A1, PRRG4, GALNT16, SEMA3G, NUDT21, INKA1, SETD9, AMFR, KHK, PRKAR2A, NPC1, TRIM73, RBKS, SLC9C2, RBMS2, TUBD1, PPP1R13B, LAMB2, DGKG, XKR4, RIOK3, BAD, OR2AP1, KIF1A, ARL3, CRTC2, NSFL1C, TTC12, MTCH2, PHF3, UCN, CALN1, GLS2, PCDH9, OR4A47, USP19, RBM26, OR4P4, KCNK3, CAPZA1, MAEA, PPM1J, SLC12A5, DLG2, DDX27, GNL3, CBX5, COPZ1, DEF8, KLF7, OR8H2, TEF, CCDC32, SERPING1, TRIM64C, ESRRA, TCF12, KIF16B, NALF1, NDFIP2, FBXL17, GPN1, OR5AK2, CDHR4, MST1, STRC, VDAC2, ANKRD45, ITIH1, OR4C46, STIMATE-MUSTN1, VWC2L, TCF4, PITPNM2, YRDC, MANEAL, OR4B1, TRIM54, NT5DC2, DGKZ, RFXANK, IVD, OR10AG1, USP3, ANO10, BAP1, RPS27, MEF2C, ARID4A, FOLH1, PLA2R1, BSN, AFF3, KLHDC8B, UQCC5, WDR82, MAPRE3, MAP3K1, STIP1, HIC1, RRN3, KCNK4, CDH22, LPXN, RGS12, OR4C16, IP6K2, CREB3L1, ITGB6, TRMT112, AMIGO3, ZNF512, FEN1, DAG1, SNX17, CACYBP, RBM5, MPHOSPH9, NDUFS3, GNAO1, ATRIP, CAMKV, RERE, SLC25A20, NISCH, TRAF3, OGFOD1, SDK1, F2, OR4X2, GPR84, ADD1, GALNT2, TRIM51, CLEC18A, MYRF, LSM4, GMIP, RHOA, INPP5B, GTF3C2, DRC4, ZDHHC6, GPR155, ABCB9, PAX5, MAN1A2, MDK, BBS2, TPM3, WNT2B, GATAD2B, KBTBD4, RAPSN, ARMH4, NR2C2AP, GCKR, TRPS1, VWDE, IP6K1, GLYAT, SLC4A1AP, SALL1, SIRPB2, ELAVL2, PTP4A1, CFAP141, CATSPERZ, C1orf122, TEC, ICA1L, FBXW12, CDKN2C, SYT10, CNNM2, COL7A1, BAHD1, TWF2, OGFOD2, ETV5, MAPKAPK3, CCDC71, MACF1, FNBP4, CREB1, TRPT1, NLGN1, OR5L1, SMLR1, KRTCAP3, AS3MT, TRIM48, TECTB, LTAP1, BABAM2, ZNF280D, DNAH1, FHL3, NEK7, AMN, ITIH3, CTNND1, ALG10B, C15orf62, PROX1, MIER3, MTF1, ATG13, BAG5, FREM1, ADGRB2, CCDC73, BLTP1, PCDH17, GNAT1, RAB13, CKAP5, CA10, CSTPP1, SOX6, ITIH4, EML1, MRPL33, GCHFR, ZNF101, LRRC55, FRMD5, PDE4B, UBAP2L, GLYCTK, HAX1, PHF7, SCRN3, MOV10, SPRYD4, SF3A3, HIP1, WDR76, RABGAP1L, FLRT1, PDXDC1, ATP5MJ, TRAIP, FGFBP3, OR4C3, RBM6, ARIH2, RC3H1, CELSR3, RNFT1, PARP1, CHADL, BAZ2B
